Paper: PMC11867265
Gene lists read by software from the paper's tables and supplementary files (Rummagene). Names were converted to human gene symbols, whatever the organism studied; row order is not kept.

Column: mmc1.docx-0-Gene
Genes (79): ATP1A3, C1QL3, CACNG3, CALB2, CALY, CAMK2A, CAMKV, CCK, CCKBR, CDK5R2, CHD5, CHGA, CHRM1, CPLX1, CPLX2, CPNE6, CREG2, CRYM, DDN, FAM163B, FBXL16, GABRA1, GABRA5, GABRD, GABRG2, GAD2, GALNT17, GDA, GNG3, GRIN1, HIPK4, HPCA, HRH3, ICAM5, INA, KCNJ4, KLK7, LRTM2, MAL2, NECAB2, NEFL, NEFM, NEUROD6, NRGN, NSG2, PACSIN1, PDYN, PHYHIP, PNMA5, PRKCG, RAB3A, RASAL1, SERTM1, SLC12A5, SLC17A7, SLC30A3, SLC32A1, SLC6A17, SLC6A7, SLC8A2, SNAP25, SNCB, SNCG, SST, SSTR1, SULT4A1, SV2B, SVOP, SYN1, SYN2, SYNPR, SYT1, SYT13, SYT5, TMEM130, VGF, VSNL1, WIF1, WNT10B

Column: mmc1.docx-4-Gene
Genes (10): CHN1, ENC1, GABRA1, GABRG2, NEFL, RGS4, SNAP25, STMN2, SYT1, VSNL1
